Paper: PMC13642598
Gene lists read by software from the paper's tables and supplementary files (Rummagene). Names were converted to human gene symbols, whatever the organism studied; row order is not kept.

Column: Table3.xlsx-Table-gene_symbol
Genes (20): MYB, FANCD2, UMPS, LIAS, PSMG1, COA7, TWNK, SMARCC1, SUZ12, CDK6, MED12, POLG, FANCL, CBFB, MAU2, KMT2D, PRPF39, WDR4, PFAS, PDSS1
